Gene lists read by software from the paper's tables and supplementary files (Rummagene). Names were converted to human gene symbols, whatever the organism studied; row order is not kept.

Genes (9): SYNM ACTN1 LIMK1 CFL1 CD14 SYNC HLA-DRB1 RHOA GJA1
Column: pone.0093952.s009.xlsx-Supplementary_Table_3-Unnamed_1
Caption: Parameters and weights explored to contribute in prediction models for Potential II. (XLSX)  Click here for additional data file

Genes (42): PROK1 SYNM TUBA1B GAPDH MDM2 SRC PIK3CA MMP1 RDX HLA-DRB1 RAPGEF1 HLA-A PRPH ALPI IQGAP1 TERF1 KLF4 COL1A1 CFL1 ARFIP2 GJA1 ACTN1 CD14 ACTA2 KRT25 PTK2 RHOA MYC LIMK1 TERF2 MAP1A ACTN2 BMP2 KRAS COL2A1 LMNA KRT40 TUBB SYNC PTEN CD34 BMI1
Column: pone.0093952.s006.xlsx-Supplementary_Table_7-Unnamed_0
Caption: to the custom designed gene chip GenoPerl (Mitsubishi Rayon, Kyoto, Japan) (gene list in **Table S2**)  Gene list in custom designed gene chip microarray. (XLSX)  Click here for additional data file

Paper: PMC3976343
